Paper: PMC9136323
Source: Rummagene, which extracts columns of genes from supplementary tables. Genes are given as human symbols even where the study used another organism, and not in the table's order.

Column: Table2.DOCX-0-Genes
Caption: Click here for additional data file
Genes (26): ACTB, ANG, CSF1, EGF, FASN, FOXO3, IGFBP1, IL15, IL18, IL2, IL2RG, IL5RA, IL6, IL6R, LIF, MMP12, MMP26, MMP7, MUC1, PGRMC1, PPARG, PRL, RELA, SELE, TNFAIP3, WNT4
